Paper: PMC11580448
Gene lists read by software from the paper's tables and supplementary files (Rummagene). Names were converted to human gene symbols, whatever the organism studied; row order is not kept.

Column: msphere.00495-24-s0004.xlsx-PfSET10_interactors-Unnamed_1
Genes (360): ABCB4 ABCE1 ADA ADA2 ADSL AHCY AHSA1 AK1 AP1M1 APEX1 APP AQR ARFGAP1 ARFGAP2 ATAD3A ATG7 ATXN3 AURKA AURKB BDP1 BRIP1 BTF3 BUD31 C9orf78 CARM1 CCT2 CCT3 CCT4 CCT5 CCT6A CCT7 CCT8 CDC40 CDC5L CDC6 CELF1 CELF2 CETN2 CHAF1A CHAF1B CHD1 CLP1 CNOT1 CNOT4 COG2 COG3 CPPED1 CPSF3 CSE1L CTDSP1 CUL1 CWC15 DBR1 DCP2 DDI1 DDX1 DDX17 DDX19B DDX39B DDX3X DDX42 DHX15 DHX38 DHX57 DHX8 DKC1 DNA2 DNAJB6 DNM2 DUSP1 DUSP12 EFTUD2 EGLN1 EGLN2 EIF3A EIF3B EIF3C EIF3D EIF3E EIF3F EIF3G EIF3H EIF3I EIF3L EIF3M EIF4A3 ELP3 ERCC2 ERCC3 ERCC4 EXOSC3 EXOSC6 EXOSC7 EXOSC9 FEN1 FLNA FLVCR2 GAPDH GARS1 GBP2 GCH1 GCN1 GEMIN6 GET3 GET4 GLS GP2 GTF2H4 GTPBP4 H2BC21 HAT1 HDAC1 HM13 HMGB3 HPRT1 HSP90B1 HSPA1A HSPA2 HSPD1 ISY1 ISYNA1 KAT2A KDM1A KIF11 LCMT2 LRR1 LSM2 LSM3 LSM4 LSM7 MAGEH1 MCM2 MCM3 MCM4 MCM5 MCM6 MCM7 MCM8 MCM9 MCMBP MED14 MED17 MED18 MED21 MED22 MED31 MED4 MED6 MED7 MED8 MIF MORC1 MRE11 MSH6 MT-ATP6 NAB2 NAPRT NAT8 NCAPH NDC80 NEK1 NEMF NOP2 NOP56 NOP58 NPLOC4 NR2E3 NSF NSUN3 NUBP1 NUDC NUDT21 NUF2 NUP205 OAT OLA1 ORC2 ORC4 ORC5 OSBPL2 PABPC1 PABPC3 PABPN1 PAIP1 PANK1 PANK2 PANX1 PARK7 PCK2 PDK1 PDX1 PEPC PFDN6 PGM1 PGM2 PHB1 PHB2 PLAA PLRG1 PLVAP PMS1 PNKP PNP POLR1C POLR2A POLR2B POLR2C POLR2D POLR2E POLR2F POLR2H POLR2I POLR2J POLR2L POLR3B POMP POP1 POP4 PPIL2 PRMT1 PRMT5 PRPF19 PRPF3 PRPF4 PRPF6 PRPF8 PSMC1 PSMC2 PSMC4 PSMC5 PSMD14 PSMD3 PTBP1 PTGES3 PWP2 RAB18 RAB2A RAB6A RACK1 RAD21 RAD50 RAD51 RAN RAP2A RBM22 RBM25 RBX1 REEP5 RFC1 RFC2 RFC3 RFC4 RFC5 RPA1 RPA2 RPA3 RPF1 RPL23 RPL27 RPL28 RPL29 RPL3 RPL38 RPL4 RPL5 RPL6 RPLP1 RPN1 RPN2 RPS10 RPS11 RPS12 RPS15 RPS16 RPS18 RPS19 RPS2 RPS25 RPS3A RPS4X RPS9 RRS1 RTCB SART1 SEC13 SEC24A SEC24B SEC62 SENP2 SERPINH1 SETD2 SF1 SF3A1 SF3A2 SF3A3 SF3B2 SF3B3 SF3B4 SF3B5 SF3B6 SLC35A2 SMARCA1 SMC1A SMC2 SMC3 SMC4 SMC5 SNAPC3 SNRNP200 SNRNP40 SNRPA SNRPA1 SNRPB2 SNRPC SNRPD1 SNRPD2 SNRPD3 SNRPF SNRPG SNU13 SRCAP SRP54 SRP68 SRP72 SRPK1 SRPK2 SRPRB SRSF4 STAT2 SUPT5H SUPT6H TAF10 TAF7 TARS1 TBL3 TCP1 THOC2 TMEM171 TOP2A TOP3A TRAPPC8 TRMT61A TSN U2AF1 UBA1 UBA2 UBC UFD1 UPF1 UTP4 UTP6 VPS26A WDR26 WDR3 WDR36 WDR70 WIPI1 WRN WTAP XAB2

Column: msphere.00495-24-s0004.xlsx-interactors_curated-Unnamed_1
Genes (269): ABCB4 ABCE1 ADA2 ADSL AHSA1 AK1 AP1M1 APEX1 AQR ARFGAP1 ARFGAP2 ATAD3A ATG7 ATXN3 AURKA AURKB BDP1 BRIP1 BUD31 C9orf78 CARM1 CDC40 CDC5L CDC6 CELF1 CELF2 CETN2 CHAF1A CHAF1B CLP1 CNOT4 COG2 COG3 CPPED1 CPSF3 CTDSP1 CUL1 CWC15 DBR1 DCP2 DDI1 DDX1 DDX17 DDX19B DDX3X DDX42 DHX15 DHX38 DHX57 DHX8 DKC1 DNA2 DNAJB6 DNM2 DUSP1 DUSP12 EFTUD2 EGLN1 EGLN2 EIF3D EIF3E EIF3G EIF3H EIF3I ELP3 ERCC2 ERCC3 ERCC4 EXOSC3 EXOSC6 EXOSC7 EXOSC9 FEN1 FLNA FLVCR2 GBP2 GCH1 GCN1 GEMIN6 GET3 GET4 GTF2H4 GTPBP4 HAT1 HDAC1 HM13 HMGB3 HSPD1 ISY1 ISYNA1 KDM1A KIF11 LRR1 LSM2 LSM3 LSM7 MCM3 MCM6 MCM8 MCM9 MCMBP MED14 MED17 MED18 MED21 MED22 MED31 MED4 MED6 MED7 MED8 MORC1 MRE11 MSH6 NAB2 NAPRT NAT8 NCAPH NDC80 NEK1 NEMF NOP2 NOP58 NPLOC4 NR2E3 NSUN3 NUBP1 NUDC NUDT21 NUF2 OAT OLA1 ORC2 ORC4 ORC5 OSBPL2 PABPC1 PABPN1 PAIP1 PANK1 PANK2 PANX1 PCK2 PDK1 PEPC PFDN6 PGM2 PHB2 PLAA PLRG1 PMS1 PNKP POLR1C POLR2A POLR2B POLR2C POLR2D POLR2E POLR2F POLR2H POLR2I POLR2J POLR2L POLR3B POMP POP1 POP4 PPIL2 PRMT1 PRMT5 PRPF19 PRPF3 PRPF4 PRPF8 PTBP1 PTGES3 PWP2 RAB18 RAD50 RAD51 RBM22 RBM25 RBX1 REEP5 RFC1 RPA1 RPA2 RPA3 RPF1 RPL28 RPLP1 RPS10 RPS15 RRS1 RTCB SART1 SEC13 SEC24A SEC24B SEC62 SENP2 SERPINH1 SETD2 SF1 SF3A1 SF3A2 SF3A3 SF3B2 SF3B3 SF3B4 SF3B5 SF3B6 SLC35A2 SMARCA1 SMC1A SMC2 SMC3 SMC4 SMC5 SNAPC3 SNRNP200 SNRNP40 SNRPA SNRPA1 SNRPB2 SNRPC SNRPD1 SNRPD2 SNRPD3 SNRPF SNRPG SNU13 SRCAP SRP54 SRP68 SRP72 SRPK1 SRPK2 SRPRB SRSF4 SUPT5H SUPT6H TAF10 TAF7 TBL3 THOC2 TMEM171 TOP2A TOP3A TRAPPC8 TRMT61A TSN U2AF1 UBA1 UBA2 UBC UFD1 UPF1 UTP4 UTP6 VPS26A WDR26 WDR3 WDR36 WDR70 WIPI1 WRN WTAP XAB2

Column: msphere.00495-24-s0005.xlsx-Transcription-Unnamed_1
Genes (47): ADA2 BDP1 CTDSP1 DDX1 DDX17 DDX19B DDX42 DHX15 DHX57 EGLN1 EGLN2 ERCC2 ERCC3 GEMIN6 GTF2H4 HAT1 HDAC1 MED14 MED17 MED18 MED21 MED22 MED31 MED4 MED6 MED7 MED8 MORC1 OSBPL2 POLR1C POLR2A POLR2B POLR2C POLR2D POLR2E POLR2F POLR2H POLR2I POLR2L POLR3B RPA2 SETD2 SRCAP SUPT5H SUPT6H TAF10 UPF1

Column: msphere.00495-24-s0005.xlsx-mRNA_processing-Unnamed_1
Genes (43): AQR BUD31 CDC40 CDC5L CWC15 DHX15 DHX38 DHX8 EFTUD2 ISY1 LSM2 LSM3 LSM7 NUDT21 PLRG1 PRPF19 PRPF3 PRPF4 PRPF8 RBM22 SART1 SF1 SF3A1 SF3A2 SF3A3 SF3B2 SF3B3 SF3B4 SF3B5 SF3B6 SNRNP200 SNRNP40 SNRPA SNRPB2 SNRPC SNRPD1 SNRPD2 SNRPD3 SNRPF SNRPG THOC2 TMEM171 XAB2

Column: msphere.00495-24-s0005.xlsx-DNA_replication-Unnamed_1
Genes (25): BRIP1 CDC6 CETN2 CHAF1A CHAF1B DDX3X DNA2 FEN1 KIN MCM3 MCM6 MCM8 MCM9 MCMBP MSH6 ORC2 ORC4 ORC5 PMS1 RAD50 RAD51 RPA1 SMARCA1 TOP3A WRN
